Paper: PMC12619741
Gene lists read by software from the paper's tables and supplementary files (Rummagene). Names were converted to human gene symbols, whatever the organism studied; row order is not kept.

Column: 10456_2025_10018_MOESM2_ESM.pdf-0-Gene
Genes (6): FBP1, CCNB1, CCNG1, PPP1CB, CDC7, CDK5
